Gene lists read by software from the paper's tables and supplementary files (Rummagene). Names were converted to human gene symbols, whatever the organism studied; row order is not kept.

Genes (80): ABL2, ADAMTS1, ADGRE1, ANTXR1, AXIN2, BCL6, BMP2, BMP7, C1QA, C5AR1, CAV1, CBLB, CCL3, CCN2, CCR5, CD44, CD74, CD83, CLEC6A, COL12A1, COL17A1, COL7A1, CORO1A, CTSE, CX3CR1, CXADR, CXCL2, DCN, DSC3, DSG3, DST, FAT2, FBN1, FBN2, FCER1G, FCGR2B, FGFR2, GATM, GJA1, GLI3, HMCN1, HSPG2, ID3, IGF2, IGSF10, IKZF1, IL1B, IRF6, ITGA2, ITGAM, ITGAX, JAG1, KLF4, KRT14, KRT16, KRT17, KRT6A, LAMA3, LILRB4, LY86, MPDZ, NAV2, OSM, PDLIM7, PKP1, POSTN, PRELP, PTGS2, PTPRC, RUNX1, SAA1, SAA2, SEMA3C, TCHH, TIMP3, TIPARP, TNC, TNFRSF11B, TNN, ZFAND5
Column: table_1.xlsx-Sheet1-Collective_dissemination-associated_genes
Caption: Click here for additional data file

Genes (72): ABCC10, ACOX1, ACTG1, ANKRD11, ANXA7, ARPC2, ATF2, ATP7A, AUTS2, BCKDK, CANX, CD72, CRK, CTBP2, CTSA, CUL2, DAB2, DNAJB6, DYNC2LI1, EHD1, ESF1, FOLR1, GABPB1, HSP90B1, IFI44L, INHBC, INTS12, IQGAP1, JMJD6, KCTD3, MAK16, MARCKS, MBD4, MELK, MRM2, MYCBP2, NAA15, NDUFAF3, NFATC3, NUDT1, NUP85, PAK2, PAX5, PBXIP1, PEX11B, PGS1, PNP, PPARD, PRKCB, RPL27A, RPL38, RYK, SART3, SLC30A5, SP3, SRSF7, STAT4, STC2, TBL1XR1, TGFB2, TGIF2, TMC6, TMCO1, TMEM50B, TNPO1, TOMM22, TSPAN14, UBE2M, WNK1, WSB2, ZFR, ZNF415
Column: table_1.xlsx-Sheet1-IBC-associated_genes
Caption: Click here for additional data file

Genes (30): ALX1, ALX3, ALX4, ARID3A, ARID3B, EOMES, ERG, ETS1, ETS2, ETV6, ETV7, FEV, FLI1, FOXB1, FOXB2, FOXN2, FOXN3, FOXO1, FOXO3, FOXO4, HHEX, SNAI1, SNAI2, SNAI3, TBR1, TBX21, TGIF1, TGIF2, TWIST1, TWIST2
Column: table_1.xlsx-Sheet1-Canonical_drivers_of_EMT
Caption: Click here for additional data file

Paper: PMC6039554
